Paper: PMC11849620
Gene lists read by software from the paper's tables and supplementary files (Rummagene). Names were converted to human gene symbols, whatever the organism studied; row order is not kept.

Column: mmc1.xlsx-hits_2_pro3-1_foci_per_cell-Hits_from_the_knockout_collection_Cutoff_At_least_2_pro3-1_foci_per_cell_Used_for_GO_analysis_and_SAFE
Genes (20): UPF3A, SKIC8, CPS1, SUB1, GLI2, COG5, PUS7, STIP1, ZNF410, NPR3, NUP42, PPARD, NPR2, CYLD, MRTO4, SKIC2, TAOK1, COG8, COG6, SAP30
